Paper: PMC6458711
Source: Rummagene, which extracts columns of genes from supplementary tables. Genes are given as human symbols even where the study used another organism, and not in the table's order.

Column: 13046_2019_1131_MOESM7_ESM.docx-0-geneName
Caption: we detected 2058 proteins in the TKT wild-type group, among which 55 were kinases, 3**7**  Table S3. The list of 243 unique proteins interacting with nuclear TKT. (DOCX 41 kb)
Genes (241): ABCF1, ACBD5, ACOT7, ADH5, AFDN, ALDH5A1, ANAPC5, ANKZF1, AP1G1, AP3D1, APOE, ARFGEF2, ARHGAP29, ARID3A, ARPC5, ASH2L, ATAD2, ATE1, ATG3, ATP1A1, BECN1, BLVRA, BRAT1, BRWD1, BUD23, BUD31, C9orf78, CDC42BPB, CDK5, CDK7, CEBPG, CEMIP2, CEP170, CHAMP1, CHDH, CIAO2B, CLIP1, CLNS1A, CMYA5, COASY, COMMD8, COPS2, CPSF2, CPT1A, CRNKL1, CRTAP, CTR9, CUL3, CUL5, DCPS, DCTPP1, DHFR, DHX16, DMAP1, DNAH17, DNAJB4, DNAJC2, DTD1, DUSP9, DUT, DYNLT1, EGFR, EIF5A2, EPB41L2, EPS8L3, FAM107B, FAM110B, FASTKD4, FGA, FLOT2, FNBP1L, FTSJ1, FXR2, GET4, GIGYF2, GINS2, GNL1, GOLPH3L, GOT1, GPATCH8, GRPEL1, GSS, HELLS, HMGN2, HSD17B11, HYPK, IFT25, IGFBP1, IPO4, ISY1, ITGA3, KIAA1671, KIF11, KIF2A, KIF2C, KNL1, KRT16, KRT40, KRT6A, KRT6B, KYAT3, LEMD2, LIMD2, LRRC1, LRRC40, LSM2, LSM3, MAD2L1, MAPK3, MAPRE2, MBD2, MDH1, MED1, MED24, MESD, MGA, MIX23, MLH1, MORF4L2, MPHOSPH8, MRI1, MRPL19, MRPL3, MRPL48, MRPL49, MRPS26, MTA1, MTTP, MTX1, NAF1, NCAPD2, NCAPD3, NCAPG, NCKAP1, NCOR1, NDUFAF7, NELFA, NFKB2, NME4, NOB1, NUBP2, NUDCD2, NUDT1, NUP160, NUP54, NUSAP1, NXT2, OGA, PAPOLA, PARD3, PCM1, PDE12, PDHX, PDZD11, PDZK1, PFDN4, PICALM, PIH1D1, POLA2, POLE3, POLR3A, PPME1, PPP1R18, PPP1R8, PPP2R1B, PPP2R5C, PPP5C, PREP, PRRC2C, PSAT1, PSME1, PTGES3, PYGM, RAB8A, RAB9A, RABGGTB, RANBP3, RANBP9, RBM34, RCOR3, RNASEH2B, RNF20, RPP25, RRAS2, RRM1, RSF1, RTN4, SACM1L, SALL2, SAR1B, SBDS, SDF2L1, SEC16A, SERPINA1, SF3B5, SLC12A2, SLC25A15, SMAP2, SMARCC1, SNAPIN, SNX1, SRM, SRP54, SRPK1, SSU72, STK24, STK26, STX7, SUGP1, SURF4, SYF2, TAF13, THOC1, TLE3, TLK1, TMED5, TMEM214, TNS3, TRMT1, TRMT10C, TRMT1L, TSR1, TTC38, TUBG2, TXNDC12, TYMS, UBAP2, USP22, USP28, UTP6, UTRN, VPS33A, WDR70, WDR77, WRAP53, XIAP, XRCC1, YAF2, YBEY, YBX3, YJU2
